Paper: PMC5454859
Gene lists read by software from the paper's tables and supplementary files (Rummagene). Names were converted to human gene symbols, whatever the organism studied; row order is not kept.

Column: ijms-18-00946.nxml--HUGO_Symbol
Caption: for HSPs has been diverse in the literature, which generates a lot of confusion. **Table 1**  Secreted HSPs considered in this reviewHYOU1HSPH1HSPA8HSPA1AHSPA5HSPA9HSPD1HSP90AA1HSP90B1DNAJB1HSPB1HSPB6CRYAB
Genes (13): HYOU1, HSPA5, HSPD1, HSPH1, CRYAB, HSPA8, DNAJB1, HSPB1, HSP90B1, HSP90AA1, HSPA1A, HSPB6, HSPA9
